Paper: PMC7416288 (part 1 of 2)
Gene lists read by software from the paper's tables and supplementary files (Rummagene). Names were converted to human gene symbols, whatever the organism studied; row order is not kept.

Column: 9435608.f6.xls-Sheet1-miRNA-related_mRNAs
Caption: Table S6: miRNA-related mRNAs  Click here for additional data file
Genes (274): ABHD14B, ABL2, ACP1, ACTG1, ACTR3B, ACVR2B, ADIPOR2, AHR, AIFM2, AJAP1, AKT3, ALDH1A2, AMMECR1L, ANG, ANKS1A, AP3M2, APEX1, ARL15, ARL5B, ARL5C, ASB11, ATM, ATP4A, ATP6AP2, ATXN1, AZIN1, BCL2L11, BICD2, BPNT1, BTG2, C1D, C1QBP, C1orf226, C22orf39, CALM1, CAPN1, CAPZA1, CBX7, CCDC127, CCND2, CCNK, CD38, CD46, CDCA3, CDK6, CEBPB, CENPA, CEP350, CEP72, CHRNA6, CITED4, CLASP1, CNOT6, COPS7B, COX6B1, CREBZF, CSKMT, CTCF, CTPS1, DAD1, DAZAP2, DDX39A, DDX3X, DENND4C, DICER1, DNAJC8, DNAJC9, EIF3K, EIF5A, EIF5AL1, ELAVL4, ELL2, EMP1, ENPP5, EPRS1, EVI5L, EXO1, F2RL3, FAABTP, FAU, FBLIM1, FEM1C, FHIP2A, FLVCR1, FOXO3, FZD8, GALM, GID4, GID8, GIPC1, GPIHBP1, GRPEL2, GTF2A1, H2BC12, H2BC21, HACD2, HBP1, HEATR5B, HMGA2, HNRNPR, HOXC8, HSD17B12, HYCC2, ICOSLG, IFI6, IFTAP, INSM1, INTS14, JAK2, JPH2, KCTD2, KIF1B, KIF21A, KLF13, KLHL15, KLK10, KPNA2, KY, LAMA5, LIMS1, LIN7C, LONRF1, LRAT, LSM14A, MAF, MAP3K8, MAPK8, MARVELD2, MBD6, MEX3A, MGMT, MGRN1, MIER3, MIS18BP1, MPRIP, MRS2, MSI1, MTDH, MTPN, MTRF1L, MXI1, MYO1C, MYOZ2, NDC1, NDUFC2-KCTD14, NFIB, NFYA, NONO, NOS1AP, NR3C1, NR6A1, NRIP1, NSL1, NT5C1B, NT5C1B-RDH14, NUBPL, NUFIP2, NUP133, NXPE3, OIP5, OXR1, PABPC1L2A, PABPC1L2B, PACS2, PAK2, PATL1, PAWR, PDK1, PDPR, PEG10, PEX26, PITPNB, PLAG1, POLR2D, POP7, PPIC, PPP1R15B, PRDX5, PRKAA1, PRRC2C, PRSS12, PTMA, PURB, QDPR, RAB31, RAB5B, RABGEF1, RAD21, RAI1, RASD1, RBMXL1, REEP4, RGMB, RGS6, RMND5A, RNF138, RNF38, RORA, RPS19, RRAGB, RUFY2, SAP18, SATB1, SCD5, SERTAD4, SETD5, SGK1, SGPL1, SKI, SLC25A33, SLC25A46, SLC35F6, SLC39A10, SMAD4, SMG1, SOD2, SP1, SREK1IP1, SRRT, SRSF7, SS18, STRADB, STRN, STX6, STXBP5L, TAF3, TAF9, THBS1, THRA, TIMM29, TIMM8A, TMEM229B, TNFAIP1, TNPO1, TOGARAM2, TOR2A, TPRG1L, TRDMT1, TRIM2, TRMT6, TRMT9B, TUBA1B, UBE2C, UBE2G1, UBTF, UCK2, USP1, USP10, USP46, VAPA, VGLL4, VNN1, WDR26, WIZ, YAP1, YRDC, YWHAH, YY1AP1, ZBTB21, ZBTB34, ZBTB8A, ZDHHC6, ZFP91, ZFX, ZNF30, ZNF317, ZNF391, ZNF449, ZNF460, ZNF485, ZNF490, ZNF678, ZNF704, ZSWIM6

Column: 9435608.f6.xls-Sheet1-Unnamed_2
Caption: Table S6: miRNA-related mRNAs  Click here for additional data file
Genes (237): ACOT9, ADAMTS4, AFF4, AKR1B10, ANKRD12, ANKRD9, AP3B1, APH1B, ATAT1, ATG12, ATG2B, ATP1B3, ATP9A, BMPR1A, BRCC3, BSN, BZW1, C1orf50, C2orf15, CAP1, CAPRIN1, CASZ1, CCDC38, CCDC88A, CCN2, CCNG1, CDCA8, CDK6, CDKN1A, CLEC2D, CNN2, COMMD2, COPA, CREBRF, CRKL, CSMD1, CSNK2A1, CYGB, CYRIA, DCTN6, DDI2, DDX20, DENND4B, DESI1, DGLUCY, DLC1, DMAC2L, DNAJC2, DNAJC27, DOCK7, DUSP3, DYRK3, EFCAB11, EIF1AX, EIF4A1, EIF4G2, ELF2, ELP2, ENAH, ENPP2, ENTHD1, EPHA2, EPHX2, ERCC1, ESPNL, EVX2, EXOC6, EXOC8, FAT2, FGD6, FURIN, GALNT10, GARIN1A, GATA6, GCSH, GGA2, GJA1, GNL3L, GSC, GTF2H5, H4C15, HMGB1, HOXA13, IKZF3, JAG1, JPH2, KALRN, KANSL1L, KCNJ3, KDELR1, KIAA0930, KLHDC8B, KSR1, LARS2, LASP1, LHFPL5, LMCD1, LMNB2, LNPEP, LRRC2, LRRC20, LUZP1, MALT1, MAX, MED8, MON1B, MSANTD4, MSL3, MTDH, MTHFD2, MYCBP, MYL12A, MYLK4, NACC1, NIN, NIPBL, NRF1, NUP210, NWD1, OCIAD2, OTUD7A, PABIR1, PABPN1, PATZ1, PAXBP1, PGBD4, PHKA1, PHLDA1, PHLDA3, PICALM, PIGB, PIP5K1C, PISD, PLEKHA3, PLEKHM1, POLDIP2, POPDC1, PPARGC1A, PPL, PPP4R2, PRR23A, PSAP, PSAPL1, PTBP1, PURA, RAB10, RAB1A, RACGAP1, RANBP2, RBBP7, RHBDD1, RIC8A, RND3, RNF11, RPL18A, RPL22, RUNDC1, S100A11, SAMD11, SCN2B, SEC23IP, SEMA7A, SENP1, SESN2, SETD1B, SF1, SFMBT2, SH2B3, SKAP2, SKI, SKIC3, SLC23A1, SLC25A16, SLC30A3, SLC35F5, SLC35F6, SLC44A1, SLC6A4, SMARCE1, SMOC2, SMPD1, SNAPC1, SNRPD3, SOCS7, SPSB1, STARD8, STAT5A, STC2, SUZ12, SV2B, SYNCRIP, TBC1D13, TBC1D5, TBX4, TECRL, THAP1, TIMM8A, TLE3, TMED10, TMED7, TMEM132B, TNFAIP1, TNIP2, TNPO2, TNPO3, TOR1AIP2, TRIAP1, TRMT10A, TSLIG3A, TSPAN2, TTC39C, TTLL12, UBE2V2, UBLCP1, UBXN2B, UCHL3, UCK2, UGT8, USO1, USP25, USP46, VAPB, WDR45B, WEE1, YWHAH, ZBTB40, ZBTB8A, ZER1, ZFP36L2, ZFP91, ZNF268, ZNF277, ZNF429, ZNF440, ZNF442, ZNF529, ZNF573

Column: 9435608.f6.xls-Sheet1-Unnamed_3
Caption: Table S6: miRNA-related mRNAs  Click here for additional data file
Genes (205): ABHD12, ACER2, ACOT9, AGO1, AHNAK, AMFR, AMH, AMMECR1, ANKFY1, ANKS1A, AP2M1, AP5Z1, AQP11, ARB2A, ARHGAP42, ATP5MC1, ATXN2L, BAK1, BCAP31, BCAT1, BCL2L1, BCL2L2-PABPN1, BSG, BTG2, CABLES1, CALHM5, CAMKK2, CAPN15, CAPNS1, CCNQ, CCR6, CDC25A, CDC37, CDC42SE2, CDCA4, CEACAM19, CEP43, CEP57, CFAP73, CFL2, CIAO1, CORO7, CPOX, CREB1, CSRNP3, CTC1, DCC, DHODH, DMRT2, DOK4, DUSP7, ECE1, EDA2R, EDC3, EDN1, EIF4EBP2, EIF5AL1, EPHA5, ERAP2, ETV3, ETV6, FANCA, FBRS, FBXL18, FBXL20, FBXO11, FEM1A, FKBP1B, FNBP4, FSD2, FYRD1, GABRG1, GCC1, GDF7, GDPD5, GFM2, GFOD2, GJB7, GJD2, GLRX2, GPATCH3, GPR157, GPR180, GRIN2B, GRK6, GSTO2, GTPBP4, HDAC5, HIF1AN, HMGXB4, HNRNPA0, HOXB13, IGFBP3, IL10RB, JUNB, KATNAL1, KCNH2, KCNK12, KIAA0232, LMAN2, LMNB2, LRPAP1, LRRC58, MAP10, METRNL, MKLN1, MKNK2, MPP2, MRE11, MRPL38, MRS2, MTA1, MTARC1, MYADM, NAGPA, NCK2, NELL2, NFIC, NLRC5, NPM1, NR6A1, NUP35, ORAI2, ORMDL3, OTUD1, PAPSS2, PARP10, PCNX4, PHLDA1, PHLDA2, PLP1, PPP1R13B, PRDX3, PRR7, PRSS8, PSAT1, PSMA7, RAB2B, RAB3C, RBM22, RCC2, RFK, RIC8B, RIDA, RIMS3, RPL26L1, RPL28, RPN2, RRAGC, RRP7A, RUSF1, SCYL3, SEC16A, SENP7, SETD1B, SETD2, SETD5, SGO2, SLBP, SLC1A4, SLC25A6, SLC26A2, SLC35E3, SLC4A2, SLC66A1, SLC9A6, SLIT1, SNAPC1, SP110, SPECC1L, SSPN, SSR2, STPG1, STX16, SYT15, TAOK1, TENT5B, TEX22, TGFB2, TGFB3, TGM2, TMED10, TMEM106B, TMEM25, TMEM86B, TNFRSF10B, TNFSF13, TNRC6B, TRIM31, TRPC4, TSR1, UBE2H, USP14, VEGFA, WDR72, WTAP, XRRA1, ZBED1, ZBTB22, ZNF138, ZNF264, ZNF280C, ZNF333, ZNF584, ZSCAN2

Column: 9435608.f6.xls-Sheet1-Unnamed_4
Caption: Table S6: miRNA-related mRNAs  Click here for additional data file
Genes (159): ABI2, ACTA1, ADARB1, ADH1B, AMZ2, ANKS4B, APOA1, APOBEC4, AR, ARHGAP42, ARID5B, ATOH8, ATP5PB, ATP7A, ATP8B1, AZI2, C1GALT1, CADM1, CALCOCO2, CASP2, CCDC59, CERCAM, CERS4, CHRDL1, CKAP2, CLDN19, CLIP1, CNN3, CNOT1, COPA, COPRS, COTL1, CYP20A1, CYP4V2, DDAH1, DGKD, DNAJB4, DNAJC16, DNAL1, DUS3L, EBAG9, EEF1A1, ELMOD1, ENOPH1, EPB42, EPHA1, ERRFI1, ESF1, FBXO28, FFAR2, FKBP8, GAREM2, GATAD1, GDNF, GMEB1, GRAMD4, H2AC12, HEATR5A, HES6, HEY1, HNRNPA2B1, HOOK3, HSP90AA1, HSPA4L, HTT, IGLON5, IL17REL, INPP4A, ISY1, ITGA1, ITPK1, KATNAL1, KDSR, LBR, LHFPL2, LPIN1, LRIG3, MAGT1, MAP2K4, MAP3K3, MAPRE2, MB21D2, MBNL2, MCFD2, MCOLN2, MED10, METTL2B, MLXIP, MMADHC, NAA40, NAT10, NCDN, NFKBIB, NOC2L, NSFL1C, NUP58, NUP98, OGFOD1, OPA1, OPCML, OSBPL8, OSBPL9, OSTF1, PCDH11Y, PDGFC, PEA15, PEDS1, PEDS1-UBE2V1, PIGM, PIP4P2, PITPNC1, PKM, PLCB1, PLCL1, PNPLA3, POLR2E, POLR3A, PPP2R5D, PRDM11, PRELID2, PROX1, PSME1, PTPMT1, RAB11FIP1, RAB3B, RAB9A, RASL10B, RHOB, RHOQ, RIF1, RNF125, RPS10, RPS18, RRAGC, SBNO1, SELENON, SENP3, SLC7A1, SNTB2, SNX25, SRP9, STX6, SWSAP1, TBC1D15, THRA, TMEM106C, TMEM236, TMTC3, TNS3, TRAF5, TUBA1B, UBE2V1, UBR3, UBTF, VGLL4, ZC3H7B, ZMYND8, ZNF207, ZNF347

Column: 9435608.f6.xls-Sheet1-Unnamed_5
Caption: Table S6: miRNA-related mRNAs  Click here for additional data file
Genes (121): AGTPBP1, AHCY, AMER1, APP, ATP6V0C, BIRC3, BLTP2, BNC2, BRMS1L, BRWD3, CAB39, CASP3, CBX1, CBX8, CD276, CHORDC1, CHSY1, CLDN1, CMAS, CRY2, CSTF2, CTDSPL2, CTSE, CXCL6, DCAF8, DDA1, DEK, DFFB, DGKH, DMD, DYRK2, EIF2S1, EIF4G3, EMC8, ENTPD5, EPB41, FAM168B, FAM32A, FAM89A, FOXO4, GAPVD1, GGT7, GPBP1L1, GRPEL2, GXYLT2, HADHA, HHIP, HMGN1, ID4, IFT46, IFT80, IGFBP5, JKAMP, KCNJ6, KCNMB1, LSM12, LYRM2, MICB, MINDY2, MKKS, MOBP, NANOS1, NCAPG, NR3C1, NUDT21, NUS1, P3H4, PARP1, PBXIP1, PHLPP2, PNPO, POLR1G, PPP1R15A, PPP2CB, PRCC, PSIP1, PSMG1, PTPN12, RAB26, RALGAPB, RASAL1, RASSF8, RBPJ, RGS5, RHOBTB2, RLF, SERTAD2, SFXN1, SHH, SIGMAR1, SLC16A10, SLC30A3, SLC35B4, SMCHD1, SPATA13, SPATA6, SRPRA, SUZ12, SYT9, TAOK1, TECPR1, TENT2, TENT5B, TMEM109, TRIM13, TRIM27, TSC22D2, UNC13B, XIAP, ZBTB37, ZC2HC1C, ZFHX2, ZFP36L2, ZNF35, ZNF426, ZNF431, ZNF460, ZNF518B, ZNF652, ZNF708, ZXDA

Column: 9435608.f6.xls-Sheet1-Unnamed_6
Caption: Table S6: miRNA-related mRNAs  Click here for additional data file
Genes (117): ABHD4, ACVR2B, ADAMTS9, AMFR, ARHGAP22, ARHGEF9, AXL, BATF2, BMAL2, BTRC, C12orf60, CAPRIN1, CASP10, CASTOR2, CDH6, CDKN1A, CEBPD, CFL2, CHP1, CLN8, CRABP2, CTDSP2, CYP2U1, DIAPH1, DOK7, DRAXIN, DUT, EBPL, EOGT, ERP44, FAM3C, FAM3D, FBXO8, FPGS, FSTL3, GALK2, GATM, GFPT1, GJB7, GLP1R, HACE1, HOXA9, IBTK, IER3IP1, IGF1, IPPK, JARID2, KCNK6, KHDC4, KHK, KIAA0040, KPNA4, LPP, MKRN1, MOSPD3, MTAP, MX2, MYO6, NALF2, NBPF8, NCKAP1L, NEBL, NECAB1, NFASC, NFIC, NPPB, NRF1, NUP50, PAFAH2, PAQR8, PARP11, PDPK1, PDS5A, PEX11B, PPTC7, RAB31, RBBP8, RGR, RPS24, RSRC1, SEC24C, SERINC3, SESN1, SHANK3, SLC25A12, SLC28A1, SLC39A11, SLC6A13, SLC7A5, SMTN, SNRPA1, SORCS2, STAP2, STMP1, STUM, SUB1, SYT4, TADA3, TBX19, TM9SF1, TMEM37, TMEM74B, TNPO1, TPRG1L, TRIM4, TSC22D3, UBE2D3, UGT2B4, VKORC1L1, VMP1, VPS37C, XPOT, ZNF404, ZNF614, ZNF860, ZNG1A, ZNG1E

Column: 9435608.f6.xls-Sheet1-Unnamed_7
Caption: Table S6: miRNA-related mRNAs  Click here for additional data file
Genes (103): ADGRL1, AKAP7, AP3S2, ARPIN-AP3S2, ASB16, ATP8A1, BAZ1A, C3orf52, CAPN1, CBX6, CCDC198, CD226, CDCA7L, CENPF, CEP44, CLDN7, CLDND1, CMTM4, COL4A1, COX20, CSE1L, CSNK1A1, DNAH11, DRC4, ESR2, FAM89A, FBXL16, FDFT1, FN1, FOXK1, GAS1, GCNT3, GDF15, GJD3, GOLGA4, GOSR1, GPC1, GRK3, GUK1, INTU, IQCE, ITGA6, KCNQ3, KCTD10, KLF9, KLHL7, LHFPL2, LRP2BP, MARCKSL1, MNS1, MR1, MYBPC1, MYO5A, NEUROD2, NPTX1, PALD1, PEBP1, POLG, POM121, PPP2R3C, PRDX1, PRICKLE2, PRXL2B, PXDC1, QSER1, RACGAP1, RAP2C, RBBP9, REST, RREB1, RSPO1, SDK2, SENP1, SESN1, SET, SHANK3, SMIM21, TACR3, TBCK, TCF7L2, TET1, TIMM17A, TLR5, TMED7-TICAM2, TMEM170A, TMTC4, TNRC6C, TPI1, TREM1, TUBB2A, TXNRD1, UBE2E3, UQCRFS1, USP46, VASH1, VEZT, VSIG10, YTHDF1, ZC3HAV1, ZDHHC15, ZFHX2, ZNF208, ZNF551

Column: 9435608.f6.xls-Sheet1-Unnamed_8
Caption: Table S6: miRNA-related mRNAs  Click here for additional data file
Genes (73): ACSL3, AEBP2, AHCYL1, AP1G1, BACE1, BAHD1, BOD1, C5orf46, CASP3, CCDC39, CDC42, CDH1, COL4A1, DGKH, DLG4, E2F6, GLMP, GMNN, GPRIN2, HMGN2, IFTAP, INSIG2, ITGA10, ITGB1, KCNMB4, KCNN3, KIF5A, KMT5A, LAMP2, LDHB, LSM4, MAMLD1, MAPKAP1, MAZ, MBD2, MLXIP, NEGR1, NFE2L1, NOLC1, NXT2, PCYOX1, PLEKHA3, POC1B, PRKX, PTP4A2, RGS2, RHOH, RIMS4, RLIG1, RPGRIP1L, RPRD1A, SAMD4A, SCD, SGMS2, SIRT3, SLC24A4, SLC2A5, SLC35A3, SOD2, SPAG9, SPINT2, STRBP, TLK1, TMBIM6, TMEM106B, UBE3A, XPR1, YWHAZ, ZDHHC23, ZFP64, ZNF219, ZNF423, ZNF431

Column: 9435608.f6.xls-Sheet1-Unnamed_9
Caption: Table S6: miRNA-related mRNAs  Click here for additional data file
Genes (30): AGPAT5, APPL2, BOD1L1, CARD8, CHPF, CHPT1, CIAO2A, CMAS, CREB3, DNMT3B, EFTUD2, FKBP1A, FOLR1, HK2, IDNK, ITIH4, KIAA0513, LYPD5, MLEC, NRBP1, PGM2, PPCS, RMDN3, RTN2, SFT2D2, SH3D19, SKA2, SLC25A42, THRA, TMEM145

Column: 9435608.f6.xls-Sheet1-Unnamed_10
Caption: Table S6: miRNA-related mRNAs  Click here for additional data file
Genes (30): ANKRD1, CEP19, CHGB, CORO1C, DPY19L1, F3, FAH, HERPUD1, HOMER2, KPNA4, LITAF, MAT2B, PCGF5, PHTF2, PROCR, PRRT3, PSME4, PTPN1, PUDP, RAB28, RCN2, RPUSD4, SEMA3C, SERP1, SNPH, STX3, ZDHHC11, ZNF540, ZNF571, ZNG1B

Column: 9435608.f6.xls-Sheet1-Unnamed_11
Caption: Table S6: miRNA-related mRNAs  Click here for additional data file
Genes (30): ABI2, AMMECR1, B3GALNT1, BCL10, BCL2, CDKN2B, CDR2, CIP2A, CTSC, CUL5, DCUN1D4, DIP2C, EIF2AK2, EMC3, FYTTD1, FZD4, NCAM1, NLE1, PALS1, PHF3, RAB6A, RHOA, SH3BP4, SPRED1, STK38L, TCF12, TMED5, UXS1, VASN, WWC1

Column: 9435608.f6.xls-Sheet1-Unnamed_12
Caption: Table S6: miRNA-related mRNAs  Click here for additional data file
Genes (30): ALMS1, ARHGAP11A, BDH2, CALU, CCDC32, CCDC88B, CRLF1, CRLF3, DCTN5, DR1, EMP1, FSTL3, IL17RA, KCNN4, KRT8, LIMD2, LPCAT1, NDST1, PPP1R2, RAB3D, RAPGEF1, RPGR, SDC1, SIPA1L3, SLC25A15, SLC4A1AP, TMED8, TNNI3, VPS37D, WDR1

Column: 9435608.f6.xls-Sheet1-Unnamed_13
Caption: Table S6: miRNA-related mRNAs  Click here for additional data file
Genes (30): ARL2BP, ATG7, CEP128, CEP70, COG2, COL12A1, DAZAP2, DISP2, DUSP6, EFNB2, ELL2, GDAP1, HYCC2, IFIT1, KIAA1191, METTL2A, MREG, NELFCD, NETO2, NSD3, NUDT21, OXNAD1, PIK3IP1, RDH11, REEP3, SCLY, SLC6A6, SLC7A6, TMX3, ZNF785

Column: 9435608.f6.xls-Sheet1-Unnamed_14
Caption: Table S6: miRNA-related mRNAs  Click here for additional data file
Genes (30): ACSL4, CDIN1, CELF2, CEP57L1, CRIM1, CXADR, DPYSL3, EBPL, EEA1, EXT1, HSP90AA1, IL1RAP, JPT1, MYBL1, NCOA7, NT5C2, NUMB, ODF2, OTX1, PAFAH1B1, PHF20L1, PRKCA, SEC23A, SETD7, TOR1AIP2, TPR, TTC7B, UGCG, USP31, WWC2

Column: 9435608.f6.xls-Sheet1-Unnamed_15
Caption: Table S6: miRNA-related mRNAs  Click here for additional data file
Genes (30): ADAT2, BBS10, CBX3, DEK, ELAVL2, ENTR1, ERBB2, G2E3, HOXB3, ICOSLG, IGF1R, KCNQ2, LEPROTL1, MAL2, MAP3K21, MYC, NUFIP2, NUP54, PHACTR2, PHLPP1, PIK3CA, RB1CC1, RPN1, SLC7A1, SPOP, TP53, TRIM66, TRPS1, UBN2, VMA22

Column: 9435608.f6.xls-Sheet1-Unnamed_16
Caption: Table S6: miRNA-related mRNAs  Click here for additional data file
Genes (28): AP3B1, ARHGDIA, ATOH8, BCAS2, CTNNB1, DEPTOR, GPHN, INSYN2B, KLF4, LRP5, MAPK3, MST1R, MYCN, NCAPG2, REEP5, RUNX3, SEC24A, SON, SOX2, STAT3, TAF2, TFRC, TNS1, WFDC6, XIAP, ZBED11, ZNF470, ZNF799

Column: 9435608.f1.xls-All_Targets_Value_-_CircRNAs-Unnamed_45
Caption: Table S1: circRNA expression profiling data  Click here for additional data file
Genes (1899): A2ML1, AACS, AAGAB, AARS1, AARSD1, AASS, ABAT, ABCA13, ABCC1, ABCC3, ABCC4, ABHD12, ABHD2, ABHD6, ABL1, ABL2, ACACA, ACACB, ACAP2, ACER3, ACP6, ACSF3, ACSL3, ACTR1B, ACTR2, ACTR3, ACVR1B, ACY1, ADAMTS14, ADAMTS17, ADAMTS19, ADAMTS6, ADAMTS9, ADAMTSL5, ADAR, ADARB1, ADCY1, ADGRA3, ADGRD1, ADGRE1, ADGRL2, ADIPOR2, ADK, ADPGK, AEBP2, AFAP1, AFF1, AFF3, AFF4, AFG3L2, AGAP1, AGAP5, AGFG1, AGK, AGO1, AGO2, AGO3, AHCY, AHI1, AHSA1, AIG1, AK2, AKAP10, AKAP8L, AKT1S1, AKT2, AKT3, ALDH1A2, ALDH1L1, ALDH7A1, ALG8, AMBRA1, AMOTL1, ANAPC2, ANAPC5, ANAPC7, ANKFY1, ANKHD1, ANKHD1-EIF4EBP3, ANKRD11, ANKRD12, ANKRD17, ANKRD27, ANKRD36, ANKRD42, ANKRD44, ANKRD52, ANKS3, ANKS6, ANO5, ANTXR1, ANXA2, ANXA4, ANXA7, ANXA8L1, AOPEP, AP1B1, AP1G1, AP2A2, AP3B1, AP3S2, AP4M1, APBB2, APP, ARAP1, ARCN1, ARF3, ARHGAP10, ARHGAP12, ARHGAP17, ARHGAP21, ARHGAP26, ARHGEF10L, ARHGEF12, ARHGEF28, ARHGEF4, ARID1A, ARID1B, ARID3B, ARIH1, ARL13B, ARL6IP6, ARMC8, ARMH3, ARPC1A, ARPC1B, ARPC2, ARPIN-AP3S2, ARSL, ARVCF, ASAP1, ASAP2, ASCC1, ASH1L, ASH2L, ASL, ASPH, ASPHD1, ASPSCR1, ASXL1, ASXL2, ATAD1, ATAD2, ATAD2B, ATE1, ATF1, ATF6, ATF7IP, ATG3, ATG4B, ATG7, ATIC, ATL2, ATM, ATP11A, ATP11B, ATP13A1, ATP1A3, ATP2A1, ATP2A2, ATP2A3, ATP2B4, ATP5F1C, ATP5PD, ATP6V0A1, ATP7A, ATP9A, ATP9B, ATRNL1, ATXN1, ATXN10, ATXN2, ATXN7, AURKB, AXIN1, AXL, B3GALNT2, B4GALT6, BABAM1, BABAM2, BACE2, BACH1, BACH2, BAIAP2, BANP, BARD1, BBS1, BBS4, BBS9, BBX, BCAS3, BCAT1, BCKDHB, BCL7A, BCLAF1, BFAR, BICD2, BICRAL, BIRC6, BLNK, BLTP3A, BMAL2, BMP1, BMP2K, BMPR2, BNC2, BORCS8-MEF2B, BRAF, BRCA1, BRD9, BRF1, BRWD1, BRWD3, BSCL2, BTBD7, BUB1B, BUD23, BZW2, C19orf18, C1orf198, C2CD2, C6orf132, C6orf136, CABIN1, CACHD1, CACNA1E, CACNG7, CACTIN, CAMKMT, CAMSAP1, CAND2, CANX, CAP1, CAP2, CAPG, CAPN2, CAPNS1, CAPRIN1, CAPZA1, CARF, CARHSP1, CARM1, CARMIL1, CASC3, CASK, CASP9, CAST, CASTOR2, CBFA2T2, CBFB, CC2D1A, CCAR1, CCDC124, CCDC126, CCDC134, CCDC50, CCDC57, CCDC66, CCDC90B, CCDC91, CCNB1, CCND3, CCNY, CCS, CCSER2, CCT3, CCZ1, CD276, CD37, CD44, CD53, CD99L2, CDC123, CDC14B, CDC25A, CDC27, CDC42, CDC42BPA, CDC5L, CDIN1, CDK14, CDK17, CDK8, CDKAL1, CDS2, CDYL, CECR2, CELF1, CELSR1, CEP104, CEP85, CEP95, CEP97, CERS5, CERS6, CES2, CFLAR, CHAF1A, CHCHD3, CHD1L, CHD7, CHD9, CHFR, CIB2, CIZ1, CLASP1, CLASP2, CLEC16A, CLEC17A, CLINT1, CLIP1, CLIP2, CLK1, CLK2, CLK3, CLN3, CLNS1A, CLPX, CLTCL1, CLVS1, CNN1, CNN2, CNOT2, CNOT7, CNOT9, CNPY3, CNTROB, COA1, COCH, COG2, COG6, COL1A1, COL26A1, COMMD7, COP1, COPA, COPG1, COQ2, CORO1C, COX5A, CPEB3, CPNE1, CPT1A, CPT1C, CRCP, CREB3L2, CREB5, CREBBP, CRIM1, CRISPLD2, CRLF3, CRPPA, CS, CSE1L, CSMD2, CSNK1E, CSNK1G1, CSNK1G3, CSPP1, CSRNP2, CSRP1, CTBP2, CTCF, CTDSPL2, CTIF, CTNNA1, CTNNA2, CTNNBIP1, CTPS1, CTTN, CUL4A, CUX1, CYFIP1, CYP20A1, CYP24A1, CYP26B1, DACH1, DAGLB, DAP3, DAZAP1, DBNL, DCAF1, DCAF17, DCAF6, DCAF8, DCBLD2, DCLK2, DCLRE1B, DCTD, DCUN1D4, DDI2, DDX11, DDX17, DDX21, DDX31, DDX6, DEF6, DENND1A, DENND1B, DENND2B, DENND3, DENND5A, DENND5B, DEPDC1B, DERL1, DGCR8, DHCR24, DHDDS, DHRS3, DHRSX, DHTKD1, DHX33, DHX34, DHX8, DIAPH1, DIDO1, DIS3L2, DLC1, DLG1, DLG5, DLGAP1, DLST, DMC1, DMXL2, DNA2, DNAAF5, DNAAF9, DNAH14, DNAI4, DNAJB6, DNAJC11, DNAJC3, DNAJC6, DNM2, DNMT1, DNMT3B, DOCK1, DOCK11, DOCK2, DOCK5, DOCK6, DONSON, DOP1B, DPH7, DPP3, DPP8, DRAM1, DRC4, DROSHA, DSTYK, DUS2, DUSP22, DUSP3, DYM, DYNC1LI2, DYNC2H1, DYRK1A, EARS2, EBF1, ECE1, ECPAS, EDC3, EDEM2, EEF1A1, EEF1AKMT1, EEF2K, EEIG1, EFEMP1, EHD2, EHMT1, EIF2AK4, EIF2B3, EIF3H, EIF3I, EIF3L, EIF4A2, EIF4B, EIF4G3, EIF6, ELF1, ELF2, ELF4, ELMOD3, ELP2, ELP3, ELP6, EMC1, EMC3, EML1, EML2, EML4, EML5, ENGASE, ENO1, EP300, EPB41, EPB41L5, EPHA2, EPHB4, EPHX2, EPS15, EPS15L1, ERBB2, ERCC2, ERGIC1, ERI3, ESCO1, ESRP1, ESYT2, ETFA, ETFRF1, ETNK1, ETS1, ETV6, EVC2, EVI5, EWSR1, EXOC4, EXOC6B, EXOC7, EXOSC1, EXT2, EXTL3, EYA3, EZH2, EZR, FABP6, FADS1, FADS2, FAF1, FAM107B, FAM114A2, FAM120A, FAM120B, FAM124A, FAM135A, FAM13B, FAM169A, FAM185A, FAM53B, FANCA, FANCD2, FANCL, FARP1, FARP2, FASTK, FASTKD1, FAT1, FBF1, FBL, FBLN1, FBN2, FBN3, FBXL20, FBXL5, FBXO31, FBXO34, FBXO42, FBXO7, FBXO9, FBXW4, FBXW8, FBXW9, FCHO1, FCHO2, FCHSD2, FCSK, FDXR, FGD1, FGF14, FGFR1, FGGY, FHIP2A, FHIP2B, FIP1L1, FKBP8, FLI1, FLNA, FLNB, FLOT2, FNBP4, FNDC3B, FNIP1, FNTA, FOCAD, FOXK2, FOXN3, FOXO1, FOXO3, FOXP1, FOXRED1, FRAS1, FRYL, FTO, FUBP3, FUT8, FXR1, G3BP1, G6PC3, GABPB1, GABRB3, GABRE, GADD45A, GAK, GALK2, GALNT14, GALNT17, GAPDH, GAPVD1, GARIN1A, GATAD2A, GBF1, GBP3, GCAT, GCFC2, GCLC, GCLM, GDI2, GDPD5, GEMIN5, GFM2, GFPT1, GGA3, GGNBP2, GIGYF2, GINS1, GK5, GLB1, GLE1, GLG1, GLI1, GLI3, GLIS2, GLIS3, GLT1D1, GMDS, GMEB1, GMPS, GNAI2, GNAQ, GNB1, GNG7, GOLGA1, GOLGA4, GON4L, GPATCH2L, GPBP1, GPBP1L1, GPHN, GPI, GPR161, GPRC5A, GPT2, GRAMD1B, GRB10, GRHL2, GRHPR, GRIK5, GRM4, GSK3B, GSR, GTF2I, GTF2IRD2, GTF3C5, GUSB, HACE1, HADHA, HADHB, HAGH, HAPSTR1, HAUS1, HAUS4, HAUS6, HDAC11, HDAC4, HDAC5, HDAC6, HEATR5A, HECTD1, HECW1, HECW2, HERC1, HERC4, HERC5, HERPUD2, HGD, HGS, HIBADH, HINFP, HIP1, HIPK2, HIPK3, HIRA, HIVEP3, HM13, HMGCL, HMGCS1, HNRNPC, HNRNPLL, HNRNPUL1, HOOK3, HP1BP3, HPS4, HPS5, HROB, HSDL2, HSPA12A, HSPA9, HSPG2, HTR7, HUWE1, HYCC1, IARS1, IBTK, ICMT, IDS, IFFO1, IFNGR2, IFT46, IGF2BP1, IGF2BP2, IKBKB, IL20RB, IL21R, IL4R, ILKAP, ILRUN, INO80, INO80C, INPP4B, INPP5D, INSR, INTS1, INTS12, INTS3, INTS4, IPCEF1, IPO7, IPO9, IQSEC1, IRAG2, ITCH, ITFG2, ITGA1, ITGAL, ITGAV, ITGB5, ITGB6, ITGB8, ITPR3, JADE1, JCAD, JPT1, KANSL1, KANSL1L, KAT6A, KAT6B, KAT7, KATNIP, KCNH1, KCNQ5, KDM1A, KDM2A, KDM3B, KDM4B, KDM5A, KEAP1, KHDC4, KIAA0319L, KIF17, KIF18A, KIF18B, KIF1B, KIF22, KIF26B, KLF12, KLF13, KLHDC10, KLHL2, KLHL20, KLHL24, KLHL8, KMT2C, KPNB1, KSR1, L3MBTL2, L3MBTL4, LAMP1, LAPTM4A, LAPTM4B, LARGE1, LARP1B, LARP4, LARP7, LATS1, LBR, LCOR, LDAH, LDB2, LDLR, LDLRAD3, LETMD1, LGMN, LHFPL2, LHPP, LIG1, LIG3, LILRA5, LIN52, LIN54, LITAF, LMBR1, LMF1, LMF2, LMNB2, LMO1, LNPEP, LONP1, LONP2, LPAR1, LPCAT1, LPIN1, LPP, LPXN, LRBA, LRCH1, LRCH3, LRIG1, LRIG2, LRP11, LRP5, LRP6, LRRC37A, LRRC37A3, LRRC49, LRRC61, LRRC8A, LRRFIP2, LRRK1, LRRK2, LSM14A, LSR, LTBP1, LTBP4, LYN, LZIC, MACC1, MAGI3, MAML3, MAN1A2, MAN2B2, MAP2K2, MAP2K4, MAP3K4, MAP3K5, MAP4, MAP4K1, MAP4K2, MAP4K3, MAPK8IP3, MAPK9, MAPKAP1, MAPKAPK3, MAPKAPK5, MAPKBP1, MARCHF1, MARCHF6, MARK2, MARK3, MARK4, MAST2, MAT2B, MBNL1, MBNL3, MBTPS2, MC1R, MCF2L2, MCFD2, MCM3, MCM5, MCOLN2, MCTP1, MCTP2, MCU, MCUB, ME1, ME2, ME3, MED1, MED13, MED13L, MED24, MEF2C, MEIS1, MEIS3, MEMO1, METAP2, METTL15, METTL17, METTL3, METTL9, MFN2, MFNG, MFSD12, MFSD2A, MFSD8, MGA, MGAT5B, MGLL, MIB1, MID2, MIDEAS, MIER2, MIGA1, MINDY3, MINK1, MKLN1, MKNK1, MLF2, MLH3, MLLT10, MLLT3, MLXIP, MMS19, MNMIP1, MOCOS, MPHOSPH8, MPPED2, MPRIP, MRPL35, MRPL4, MRPS35, MRPS5, MRRF, MRTFA, MSI2, MTA3, MTCL2, MTFR1, MTHFD1, MTHFD1L, MTHFD2L, MTMR14, MTMR3, MTO1, MTOR, MTR, MTREX, MTRF1, MTUS1, MVB12B, MVP, MYBBP1A, MYBL2, MYCBP2, MYH14, MYH9, MYLK, MYO10, MYO19, MYO1C, MYO9B, MYT1L, N4BP2L2, NAA60, NAB1, NADSYN1, NAGPA, NAP1L1, NARF, NARS2, NASP, NAV1, NAV3, NBAS, NBEA, NCKAP1, NCOA6, NCR1, NDRG3, NDST1, NDUFA10, NDUFB2, NDUFS3, NECTIN3, NEDD9, NEK4, NEK6, NEK9, NEURL4, NF1, NFAT5, NFATC1, NFATC2, NFATC3, NFIX, NFX1, NHS, NID1, NID2, NINL, NISCH, NKIRAS2, NLGN4X, NLK, NMRAL1, NNT, NOL10, NOL12, NOL6, NOL9, NOLC1, NOMO3, NPAS2, NPEPPS, NPHP4, NPLOC4, NPRL3, NQO2, NR2C2, NRDC, NRF1, NRG1, NRIP1, NSD1, NSD2, NSUN2, NT5C3B, NTN4, NTRK3, NUDT4, NUDT9, NUFIP2, NUP107, NUP153, NUP155, NUP160, NUP214, NUP43, NUP50, NUP54, NUP62CL, NUP85, NUP88, NUP98, NVL, NXN, OAZ1, OBSCN, OCA2, ODR4, OGA, OGDH, OGG1, OLFM1, OMA1, OSBPL1A, OSBPL5, OSBPL9, OTUD7A, P2RX4, P4HB, PABPC1, PABPN1, PACS1, PACS2, PAIP2, PAK1, PALD1, PAN3, PAPOLA, PAPPA, PAPSS1, PARD3B, PARL, PARN, PARP12, PARP4, PARP8, PASK, PC, PCBP2, PCCA, PCGF1, PCGF6, PCM1, PCMT1, PCMTD1, PCNX1, PCNX2, PCYT2, PDE4D, PDE5A, PDE7B, PDE8A, PDGFRA, PDIA3, PDIA5, PDK1, PDLIM5, PDPK1, PDPR, PDS5B, PDSS1, PDXK, PEDS1, PEDS1-UBE2V1, PER2, PEX6, PFKP, PGAP3, PGLS, PGPEP1, PGS1, PHACTR2, PHACTR4, PHAF1, PHC1, PHC3, PHF12, PHF13, PHF14, PHF20, PHIP, PHLPP1, PHLPP2, PHYKPL, PI4KA, PI4KB, PIAS1, PIAS2, PICALM, PIF1, PIGB, PIGN, PIGP, PIGU, PIK3C3, PIK3CD, PIK3R3, PIKFYVE, PIMREG, PIP4K2A, PIP5K1A, PIP5K1C, PIPOX, PITPNA, PITPNB, PITRM1, PKM, PKN2, PKNOX1, PLCB1, PLCD3, PLCG2, PLEC, PLEKHA2, PLEKHG4B, PLEKHM1, PLEKHM2, PLEKHM3, PLOD1, PLPP4, PLTP, PLXND1, PNKP, POC5, PODXL, POLA2, POLE, POLI, POLR1B, POLR2A, POLR2E, POLR2J, POLR3C, POLR3E, POM121C, POMT1, POMZP3, POPDC1, PPA1, PPA2, PPFIA1, PPIL2, PPM1B, PPM1D, PPP1R12A, PPP1R12C, PPP1R13L, PPP2R2D, PPP2R3B, PPP2R5A, PPP2R5C, PPP3CB, PPP3CC, PPP4R1, PPP4R3A, PPP6R1, PPP6R2, PPP6R3, PRB4, PRDM2, PRDM4, PRDM5, PRDX3, PRELID2, PREX1, PRKAR1A, PRKAR1B, PRKCA, PRKCB, PRKCI, PRKCSH, PRKD3, PRKDC, PRKG1, PRMT5, PRPSAP1, PRRC2B, PRRC2C, PRRX1, PRUNE1, PSAT1, PSD3, PSEN1, PSEN2, PSMB5, PSMC2, PSMD14, PSMD5, PSME3, PSMF1, PTAR1, PTBP1, PTBP3, PTDSS1, PTGES2, PTGES3, PTGR1, PTK2, PTP4A2, PTPA, PTPN12, PTPN13, PTPN14, PTPRA, PTPRF, PTPRG, PTPRK, PTPRM, PUM1, PUM2, PUS7, PWP2, PXYLP1, QDPR, QRICH1, QTGAL, QTMAN, R3HCC1L, R3HDM1, RAB11FIP1, RAB2A, RAB3GAP1, RAB3IP, RAB40C, RAB43, RAB5IF, RAB6A, RAB7A, RABGGTA, RABGGTB, RABL2B, RACK1, RAD23B, RAD54L2, RALB, RALY, RAN, RANBP1, RANBP10, RANBP9, RANGAP1, RAPGEF1, RAPGEF5, RARS2, RASA3, RASA4, RASAL2, RASGRF2, RAVER2, RB1CC1, RBBP8, RBCK1, RBFOX1, RBL2, RBM19, RBM23, RBM27, RBM33, RBM39, RBM41, RBM4B, RBM5, RBMS2, RBMS3, RBPMS, RC3H2, RCBTB2, RCL1, RDH11, RELB, RELL1, RELN, REPS1, RERE, REV1, REV3L, RFWD3, RFX2, RFX3, RGS10, RGS3, RHBDD1, RHEB, RHOT1, RICTOR, RIPOR1, RMC1, RMDN3, RNF10, RNF111, RNF114, RNF121, RNF13, RNF138, RNF170, RNF217, RNF220, RNF24, RNF38, RNF41, RNFT2, RNPEP, RNPS1, ROBO1, ROR1, RPA2, RPAP2, RPH3AL, RPL13, RPL13A, RPL17, RPL18A, RPL23A, RPL27A, RPL29, RPL5, RPL7A, RPL9, RPLP0, RPN2, RPS15, RPS19, RPS21, RPS27L, RPS4X, RPS6KA1, RPS6KB1, RPS6KC1, RPS8, RPTOR, RRBP1, RREB1, RRP12, RSF1, RSL1D1, RSPRY1, RSRC1, RSU1, RTEL1, RTKN, RTN3, RTN4, RTN4IP1, RUNX1, RUSC2, RYK, RYR1, SALL4, SAMD11, SAMD8, SANBR, SAP130, SARS2, SATB1, SATB2, SCAF4, SCAF8, SCAP, SCARB1, SCFD1, SCLT1, SCMH1, SCN8A, SCNM1, SCNN1A, SCRIB, SCUBE3, SDF4, SDHC, SEC14L1, SEC14L6, SEC23A, SEC23B, SEC24A, SEC24B, SEC31A, SEL1L3, SELENOI, SELL, SEMA4B, SEMA6A, SENP5, SENP6, SEPSECS, SEPTIN10, SEPTIN6, SERINC2, SERPINE2, SETBP1, SETD2, SETD3, SETD5, SETDB1, SFMBT1, SFMBT2, SFT2D2, SFXN5, SGPP2, SH3PXD2A, SHKBP1, SHQ1, SHROOM3, SIK3, SIM1, SIN3A, SIPA1L3, SIRT7, SKA3, SKI, SLAIN1, SLBP, SLC10A1, SLC15A4, SLC16A1, SLC19A1, SLC1A4, SLC1A5, SLC20A2, SLC22A23, SLC22A3, SLC23A2, SLC25A13, SLC25A15, SLC25A16, SLC25A25, SLC25A43, SLC29A2, SLC30A6, SLC30A7, SLC31A1, SLC33A1, SLC35D2, SLC35D4, SLC35F2, SLC35F5, SLC36A1, SLC37A3, SLC38A1, SLC38A10, SLC39A10, SLC3A2, SLC43A1, SLC45A4, SLC66A2, SLC71A2, SLC7A6, SLC8A1, SLC9A1, SLC9D1, SLCO5A1, SLF2, SLIT3, SLMAP, SLTM, SMAD2, SMAD6, SMAD7, SMARCA2, SMARCAL1, SMARCC1, SMG1, SMG5, SMG6, SMN1, SMPD4, SMPDL3B, SMURF1, SMURF2, SMYD3, SNAP47, SNAPC4, SND1, SNED1, SNRK, SNRPN, SNTB2, SNX1, SNX11, SNX13, SNX19, SNX27, SNX5, SOAT1, SOBP, SOX13, SP100, SPAG5, SPAG9, SPARC, SPATS2, SPATS2L, SPECC1, SPG11, SPG7, SPI1, SPIDR, SPPL3, SPTAN1, SRBD1, SRCAP, SRGAP1, SRSF4, SRSF5, SS18, SS18L1, SSBP3, SSH2, ST3GAL3, ST6GAL2, ST6GALNAC3, STAC, STAMBP, STARD10, STAT2, STAT3, STAU2, STIL, STIM1, STK3, STK40, STON2, STRBP, STRN, STT3B, STX1A, STX5, STX6, STXBP5, STXBP6, SUCLG2, SUGP1, SUMF1, SUN1, SUPV3L1, SUSD1, SUSD6, SUZ12, SYCP2L, SYMPK, SYPL1, SYT6, SYTL3, TAB2, TADA2A, TAF1, TAF12, TAF15, TAF1D, TANC2, TANGO6, TANK, TAOK1, TARS2, TATDN3, TBC1D12, TBC1D14, TBC1D19, TBC1D22A, TBC1D23, TBC1D3, TBC1D4, TBCD, TBCEL, TBCK, TBL1X, TBX18, TCF12, TCF25, TCF4, TCF7L2, TCOF1, TDRD3, TECPR2, TENT2, TENT4A, TEP1, TEX10, TEX2, TFCP2, TFRC, TGIF2, THADA, THAP4, THBS1, THEMIS2, THOC2, THSD4, TIAM2, TIMM23, TIMMDC1, TJAP1, TJP1, TLE1, TLE4, TLK2, TM2D1, TM4SF19, TM7SF3, TM9SF2, TMEM106B, TMEM116, TMEM120B, TMEM138, TMEM164, TMEM165, TMEM181, TMEM184B, TMEM209, TMEM230, TMEM245, TMEM259, TMEM59, TMEM91, TMOD3, TMTC1, TMTC2, TMX1, TMX4, TNFRSF11A, TNFRSF19, TNKS, TNPO1, TNPO2, TNPO3, TNRC6A, TNRC6C, TNS2, TNS3, TOLLIP, TOM1L1, TOP6BL, TOX2, TP63, TPCN1, TPM4, TPRA1, TPST2, TPTE2, TPX2, TRA2B, TRAF3, TRAM2, TRAPPC10, TRAPPC8, TRAPPC9, TRERF1, TRIM24, TRIM35, TRIO, TRIP12, TRIP13, TRMT2B, TROAP, TRPC4AP, TRPM7, TRPV2, TRRAP, TRUB2, TSC2, TSEN2, TSG101, TSLIG1, TSNARE1, TSPAN14, TSPAN4, TTBK2, TTC13, TTC17, TTC31, TTC38, TTC39C, TTC7A, TTC7B, TTL, TTLL5, TUBGCP4, TUBGCP5, TULP4, TXLNG, TXN2, TYK2, TYMS, UBA1, UBA2, UBA52, UBA7, UBAC2, UBAP2, UBAP2L, UBE2D2, UBE2F, UBE2G1, UBE2I, UBE2J2, UBE2K, UBE2L3, UBE2R2, UBE3A, UBE3B, UBE3C, UBE3D, UBL5, UBP1, UBQLN1, UBR4, UBR5, UBXN4, UBXN7, UCK2, UFD1, UGGT1, UGGT2, UHRF2, UIMC1, UNC13C, UNK, UQCC1, UQCRC2, USHBP1, USP1, USP10, USP11, USP14, USP15, USP22, USP25, USP3, USP32, USP33, USP34, USP36, USP4, USP43, USP48, USP54, USP9Y, UTP4, UXS1, VAC14, VAPA, VAPB, VASH2, VDAC1, VDAC2, VDAC3, VGLL4, VIPR1, VIRMA, VMP1, VPS13B, VPS13C, VPS13D, VPS33B, VPS35L, VPS36, VPS37A, VPS39, VSIG10, VWA8, VWCE, WAC, WAPL, WASF2, WASHC4, WDFY3, WDPCP, WDR27, WDR33, WDR37, WDR4, WDR41, WDR59, WDR7, WDR75, WSB1, WSB2, WTIP, WWC3, WWOX, XPO1, XPO5, XPO6, XPR1, XXYLT1, YAP1, YEATS2, YPEL1, YTHDF1, YWHAE, YWHAZ, ZBTB20, ZBTB35, ZBTB44, ZBTB46, ZBTB8B, ZC3H4, ZC3H7A, ZC3H7B, ZC3HAV1, ZCCHC14, ZCCHC2, ZCCHC7, ZCCHC8, ZDHHC4, ZDHHC5, ZDHHC7, ZEB1, ZFAND3, ZFAND6, ZFAT, ZFHX3, ZFHX4, ZFR, ZFX, ZFY, ZFYVE27, ZKSCAN1, ZKSCAN2, ZMIZ1, ZMYM2, ZMYM4, ZNF12, ZNF124, ZNF142, ZNF148, ZNF169, ZNF236, ZNF276, ZNF292, ZNF354B, ZNF398, ZNF407, ZNF410, ZNF418, ZNF430, ZNF451, ZNF462, ZNF512, ZNF516, ZNF521, ZNF532, ZNF559, ZNF606, ZNF608, ZNF618, ZNF621, ZNF638, ZNF639, ZNF652, ZNF707, ZNF74, ZNF81, ZNF85, ZP3, ZRANB1, ZZEF1
